Source: Rummagene, which extracts columns of genes from supplementary tables. Genes are given as human symbols even where the study used another organism, and not in the table's order.

Genes (5): GRN, PGLYRP1, TFPI, CD163, SPON1
Column: EHF2-7-1190-s001.docx-2-Biomarker
Caption: HF medication used during follow‐up (carvedilol, enalapril, spironolactone, and furosemide), as defined in Table **S2**  Data S1. Appendix S1 ‐ Supporting InformationTable S1. Univariable Cox model of baseline characteristics of the study population.Table S2. Medication dosage equivalents.Table S3. Pearson correlation coefficients between the biomarkers based on their first measurement.Table S4. Molecular function of biomarkers and their involvement in biological processes based on panther databaseTable S5. Baseline and repeated biomarker measurements in relation to the primary outcome in the subgroup of patients with HF‐REF (N = 250, N of events = 66)Table S6. Associations of the biomarkers with the secondary endpoint consisting of heart failure hospitalization and cardiovascular death (N = 263, no. of events = 65)Table S7. Associations of the biomarkers with the PE in patients with ischemic etiology of heart failure (N = 117, N of events = 36).Table S8. Associations of the biomarkers with the PE in patients with dilated cardiomyopathy (N = 49, N of events = 9)  Click here for additional data file

Genes (6): GRN, TFPI, TRAP, PGLYRP1, CD163, SPON1
Column: EHF2-7-1190-s001.docx-3-Biomarker; EHF2-7-1190-s001.docx-4-Biomarker; EHF2-7-1190-s001.docx-5-Biomarker; EHF2-7-1190-s001.docx-6-Biomarker; EHF2-7-1190-s001.docx-7-Biomarker; and 1 more

Paper: PMC7261550
